Paper: PMC11297140 (part 2 of 2)
Source: Rummagene, which extracts columns of genes from supplementary tables. Genes are given as human symbols even where the study used another organism, and not in the table's order.

Column: 42003_2024_6568_MOESM7_ESM.xlsx-DEGs_LUSC_Tumor_R_vs_NR-DEGs_between_LUSC_Tumor_responder_vs_non-responder
Genes (798): USP17L7 RACK1 LAMA1 SCIN ATG7 COX20 SENP5 CSAG3 EIF2AK2 AP2B1 NIPAL4 DENND11 SHISA5 PJA2 SOHLH2 HES2 C16orf86 KLK9 CPNE9 NCCRP1 BAALC DSC2 LAYN ZNF707 GFOD1 ZNF549 AQP6 SLC35E2B TRIM34 PLEKHB1 MOXD1 DCAF15 OLFM1 OCIAD2 FBXO21 RPS9 CFB MEST C19orf44 NPM3 DAP3 STYK1 AGK SERPINB4 CCNA1 RPS27A IFI44L MPZL1 KLRG1 MICALL1 TMEM50A LCE3D EPB41L1 ANK2 OTUB2 DSG3 TRAPPC5 SPRYD3 SLC4A3 MRPS18A ZNF22 MBIP ZNF639 ARPC1A DHX30 FAT1 DUSP7 CERS3 JPH2 UBB SIAH2 AQP3 CCDC190 ALKBH7 CENPH CXCL1 NTN4 PPP2R3B HINT1 ZBED1 ZSCAN18 TFAP2C HDDC3 AKR1C3 LPCAT4 ATG4B RPS2 MPIG6B IL15 KLK8 SPON2 CLSTN1 PRMT3 SPTLC2 RPUSD3 COX7A2L FNTB ANKRD17 STON2 CACYBP EIF3L PCSK9 EPHB6 DENND2C ARHGEF17 PARP10 SFXN1 CASZ1 RPS28 RRAGB KCNMB3 EARS2 CH25H NBPF3 SUPT16H ANAPC16 MKNK1 URI1 IFNGR1 APOL1 ZC3HC1 ELMO1 RPS21 LY6G6C RPL12 PINK1 BPNT1 ATP8A1 PMP22 EEF1G AKAIN1 SMIM30 IFI44 CCNYL1 PLCXD1 DGKG MOK RPL17 TMBIM1 MIPOL1 OR2T6 PODNL1 IFI6 EIF4A2 REV1 ZNF560 HYAL1 RPS5 AOAH SASH1 CD36 PGM2L1 ZNF277 LDLRAP1 APLF CYB5R1 PAICS ATAD3C MARK2 UPF1 SP4 USP44 RNF181 ENPEP ZNF7 RNF111 MRPL47 RPL36A ZFAND4 CIBAR1 LRPPRC SLC8B1 IQCJ RPAP2 IFI27 CD320 SELENOP TAS2R13 RAB38 ZNF596 CEACAM7 TRIM5 METTL27 SLC7A2 RPS6 TNFRSF25 ZNF185 DDX41 SH3RF2 KLK7 ABCA7 CLDN7 CENPF SLC27A4 COQ4 ZDHHC13 SMCR8 PRXL2A CYP4F11 COL11A1 GSDMD NEDD4 INKA1 MRPL23 CALM1 PARL TMEM79 CASP10 PRRT1B SEC23A HOXC13 CHL1 DNPH1 CARD14 EPM2A NDUFB2 ZNF623 MRPS33 CLEC7A NAPRT CASP3 MINK1 SETX SMIM38 SEPTIN11 NFYC SLAIN2 NCF2 FBXO6 MCPH1 ADH1B EPHA4 LAMA3 KCNS3 SFN ATF3 UTP3 MROH1 IFIT1 OSGEPL1 NXF1 LSM5 MX2 ZNF680 RPL28 DNAJB2 TRIM17 CSRP2 DCK GOLIM4 PXDN MPZL3 KIT POLR2J MTHFD2 AKAP17A DMKN RAB7B FBLN2 USH1C KLK11 ATL3 CERS6 PEAK3 ALOX15B RPL22L1 EHD4 HCAR2 RPL31 RIGI SSBP1 SECTM1 CHGA RDH16 GLA CCDC182 TRA2B RPL27 RPS3 TYMP FREM2 CALB2 C11orf68 C18orf63 RPL13 POLR2I TBL1XR1 PI3 MPZL2 GRINA OR1D5 MAFA SEZ6L2 LCMT1 ALPL NKAIN2 KLF8 ERRFI1 UBE2R2 PEG10 BAK1 CHCHD10 SOBP DTX3L RPS14 ZNF32 CACFD1 IRX6 XAF1 LCE2B TAC1 A1CF RPS16 ANKRD29 ECI2 FAM174A SH3GLB2 GALNT6 FXR1 CYB561D2 RPTN RASGRF2 EIF3H VDAC1 NSUN7 CGAS EPHA2 PA2G4 ECHDC2 PAK2 SLC34A3 CYLD DGCR8 IGSF23 OPA1 MYCL H2AC17 MPPED2 VWA5A GPI SLC16A5 TMEM234 TATDN1 CMPK2 SPG11 FXR2 FYTTD1 XKR8 MRPL24 SBSPON TOR4A H4C8 NPDC1 AK3 TRIM59 SMIM10L2B PRSS21 TRIM38 P3H4 S100A6 LYPD3 PLA2G4E FARP1 LDHB STK39 PAX3 RTKN GNA13 KRTAP11-1 PHTF2 CTNNAL1 LIMA1 FST SERPINB6 CES1 ITM2C ACAP2 CNIH3 C15orf62 ABRAXAS1 RPS17 EIF3E ALX1 HELZ2 TGM5 MAP3K6 NFKBIE TOMM6 MST1 CFAP57 PARP9 RPL38 VAV3 PSMA4 EPCAM ZCCHC17 TOMM20 IFITM10 PARP11 MLH1 TWIST1 CCN4 LSP1 RAB2B SLC52A3 KRT85 DCUN1D1 GRAMD1C NDUFAF1 ZNF652 PTCH1 H2AC20 HLA-B NAP1L1 OSGEP TAAR9 CBLN4 CEP95 PKDCC C22orf31 ALS2CL RPL35A SLURP2 DDX20 GP6 CHLSN CPNE1 NT5C3B RPLP0 LGMN DGAT1 IAH1 GSTM4 RPL4 SLC35C1 TGFB3 DPF2 NDUFAB1 WDR47 CCL28 STING1 ACP6 ZNRF1 MZT2A ZNF385A RCOR1 SCO2 B4GALT5 HERC6 HDX CATSPER2 TNK2 BLVRA ARL4D ATXN10 EVC2 ZCCHC10 RPS12 CPT2 GPBP1 RPS18 RPS13 MAFB HOXD10 ATP5MK RPL24 PDE3B INTS13 ZC3H3 ACKR3 DPYD PHF13 RPLP2 SIMC1 SBNO2 CYB561D1 OAS1 DRC9 ZHX2 RPL9 MAGI3 EFHD1 COL11A2 TRIM62 NACC2 GPANK1 HSP90AB1 SERPINB3 FRA10AC1 KLC3 INTS14 CCR2 PPIP5K1 EPHX1 RABGAP1L CKMT1A POTEG HLA-C LY6D RTF1 ARF5 SND1 LRG1 CDIN1 RPL23 GOLGA8A NCBP2AS2 COXFA4 CDHR2 OR6F1 SMYD4 B2M RARB RIN2 RPL19 NCOA7 KCNG1 H3-4 SLC29A1 PROM2 AGTRAP RFTN1 PITPNM1 REC8 TM7SF2 BST2 SLC25A45 RPS10 RASSF10 OR5F1 TGFB1I1 SPIN3 REST ZNF316 FOXR1 EIF2A ANKRD40 TMEM222 TRAPPC8 CCDC78 ALDH1A3 DUOX2 NEK9 TFRC AADAC EHD2 JAKMIP2 ADCK5 IKBKE RPS27 GALE GTSF1L RGMA NIFK ACTL6A DDX4 SETSIP THAP2 PHYHD1 PAK1 LRCH3 MMP13 CTHRC1 MX1 ISG15 RPS7 CFTR PSG5 TP53INP2 DCUN1D3 TLE6 AKT3 CES2 SF3B6 BICRAL HEATR1 TBP PRRG4 GSDMC OSGIN1 CRNKL1 CYP17A1 NDN GPR15LG EPS8 INAFM1 KRT1 MTFR1L SSB CLASP1 SPINK5 PPP1R9A ZNF536 IGFBP5 TAS2R7 ESPN NDUFB5 GTF2B DDX60 PCYT1A TAF1B SUMO2 ATP5PD SLC35D1 NHP2 PREX2 SZT2 UBE2F IPMK FGF12 KCNH5 OAS3 ERV3-1 SLC12A6 IFIH1 FOLR2 DBN1 OASL KLK14 RGR KCNK6 ALDH3B2 CNOT4 LGR6 P2RY4 SCRT2 PTPRU LRP4 DESI2 CCNB1IP1 RALGAPA2 TKTL1 ACOT7 MAB21L4 CLEC4A ERICH1 SOAT1 OR2G3 PTGES PCDH7 ZSCAN21 ARHGAP44 ZNF641 OR10H2 MVP LENG8 TACSTD2 SACK1C PFDN4 TRIM14 PDCD5 STS SLC4A11 CYP1B1 EPPK1 ABLIM3 RESF1 INO80C REEP1 S100A7 ATP13A3 RPS3A PLEKHG5 MICAL3 HOXA7 OR13C2 VN1R2 SLC25A24 IL22RA1 DDX31 ARHGAP31 KLK10 CFI RRAGC CD82 BOD1 BCL9L PXN WFDC5 ADGRL3 RIPOR2 PAQR7 LRRC2 CAND2 IFITM1 SLC38A2 TARBP1 HDAC11 KLHL17 ALOX12B DSC3 PLD2 KRT10 NME2 LRP11 KRT7 RSL1D1 TAX1BP3 SERINC2 KLK13 SMARCA2 XCR1 RBM28 APOBEC3A TMEM97 RCHY1 NPC1 MAU2 BZW2 ABCA1 NOP53 CATSPERT TRAF3IP3 APAF1 PAFAH2 IFIT3 DNMT3B CHST13 FGFR1 NPHP4 COA8 CLCN5 TLN2 EPHX3 TSPAN7 THOC3 NMD3 DEFB1 JARID2 IRF7 KLK5 KLHL8 CDH3 FXYD5 DDX3Y CBX3 LMBR1L ALDH1A1 NUP205 LYPLAL1 PPP1R3B BSG COX11 PIP4K2C NLRX1 CXCR4 SPRR2G FICD SRI PARS2 STK40 PPIE FIGNL2 GSTM2 THAP3 ANTXR1 TCF4 HSPB8 OAS2 IPPK SAMD9 SMAGP DOC2B MCC CCNI POLI TMEM40 CRNN MRAP2 IRF9 B3GNT7 CPNE8 IFITM3 PKP2 SMIM11 C1GALT1C1 MATN2 RNF133 ZSWIM1 GBP3 RRP1B PLAGL1 FOXC2 PRSS23 DLG1 MAP3K5 LSG1 HOXD11 PLEKHA4 SDHA MOV10 TOMM7 RPS24 FBL DNAH1 TKT STAT2 RBM47

Column: 42003_2024_6568_MOESM7_ESM.xlsx-DEGs_LUSC_Immune_R_vs_NR-DEGs_between_LUSC_Immune_responder_vs_non-responder
Genes (277): ZNF107 RINL HCFC2 DCK KCNJ10 PPP1R18 IL13 EGR2 TRMT1 PMEPA1 MROH9 RACGAP1 DGKI EPN2 SLC25A16 UNC119B C2orf66 COL8A1 MRGPRX2 SLC38A2 TMEM102 MAP6 LCE2D IGLL1 DUSP6 AJUBA ZNF354C HLA-DQA1 GREB1 RASGEF1A RPS18 FBLN2 MMP1 CTSB RUNX1 TG POLA2 CCKBR KRT28 RPS21 LHX2 ZNF423 EIF4A3 KBTBD3 HELZ2 CAPN7 PCBP4 COL12A1 LIMD1 ACTN1 ATP1A3 RPL35A CNNM2 MRAS SPATA7 SHF OR4A5 INTS12 PRAP1 ZNF461 TNP2 SERPINC1 CRTAP ZYG11A YBX2 KLHL20 DNASE1L1 TATDN1 INPP5B GABRG1 UFL1 TNXB EXOC2 MTPAP CYP7A1 CNRIP1 CLSTN1 DIO2 SLC16A13 STAMBPL1 JPH4 GBA1 SULT1A2 LSM10 SLIT3 OR5T1 CFAP53 RPS9 ASB16 ZNF568 TOMM6 GEM EVI2A TACR3 UBE2E3 SYDE2 USP17L11 SOX18 LIPA CRLF1 DRAXIN NAA80 ZNF132 AKIP1 ZNF446 PLA2G2D TNC RCCD1 ANTXR1 COX7A1 TAF10 RARRES1 F2RL2 RP2 CRABP1 PRPS1L1 GTPBP6 RARS1 KRTAP5-5 PIN1 VASH2 DPT GFM2 SFTPB ZCRB1 SNX22 FRS2 KLHL14 LDAH PIK3R6 HS3ST1 MPHOSPH10 CCL1 CPA3 PRIMA1 CLDN11 SLC39A10 PLEKHH2 CBFA2T2 OR2AG1 MLST8 TNFAIP1 ARHGAP39 GLYATL2 MMP2 VPS37B SCYL1 TMEM64 ASGR2 OLFML2A CLCN5 SPDYE5 NUDT17 NXT1 DAAM2 EEF1AKMT1 FBXL5 BCL2 TFAM PPP3CB ANKRD49 TBX1 ZNF521 SPMAP1 HSFX1 RMC1 CCDC157 ZNF175 KHK GLT8D2 CXCL10 NUCB1 ELL CD163L1 HAPLN3 NHEJ1 MIB2 SIRT6 OR56A3 GJC1 DESI1 TARBP1 USP30 TNFSF15 FAM186A AK6 NREP PRKX ANP32E HSD11B2 RADIL FSIP2 LRRC38 CABIN1 FUNDC1 QPCTL CYP2J2 CXorf58 MREG GMFB MMP3 MXD1 KCNH3 MAN2B2 DYNLRB2 TUBB4B SGPP1 ZNF524 NRF1 RNF223 SESN2 NMUR2 TMCC1 HRH4 MFAP4 RNF7 RGS3 CIMIP7 GPAT2 PPARA ANKS6 AZIN2 S1PR3 LMBRD1 NCMAP ARHGEF40 CAPG UGT2A3 PF4 AIMP1 MRPS18A LRRC74B ZSCAN9 LZTFL1 LIN9 MRPL49 MIS12 MMP9 PPM1N VN1R2 TAOK1 MNMIP1 FUT7 ALKBH4 GALNT17 SBK1 GLB1 BCL2L11 LRRC61 RTL1 C1QTNF5 RAB17 PLPP4 FAM107B NME8 KRT36 SOCS7 LPAR1 ZNF764 PLG ZSCAN10 ANKRD52 MYCBPAP ZNF234 TNRC18 PTGDS SMAD9 RGS1 PDE4DIP LAMA4 CXCL13 ABI3BP TNIP3 THUMPD3 NANOGP8 KIF13A CYGB

Column: 42003_2024_6568_MOESM8_ESM.xlsx-DEGs_LUAD_R_vs_NR-DEGs_between_LUAD_responder_vs_non-responder
Genes (351): TCFL5 IL22 ZNF500 RNF126 RPL12 POLD1 SERPINA1 IL3 ZC3H6 TAF1B F13A1 PCP4 YTHDF3 IPO11 RGS9BP SCGB3A1 TSPAN31 MAN2C1 TEX28 B4GALNT1 ST3GAL5 AGPAT2 NLRP3 ARMCX4 ABLIM1 UQCC5 SHISA3 WDR75 BKGD OXA1L RPL35 ENPEP NABP1 CHMP4C NPHP4 DUSP10 C15orf62 ZNF710 CD300LG RPS29 UBXN11 ZSWIM9 IGIP SERP1 MUC3A ZFP36 NACA2 CRABP2 DNAJC16 HMGB3 SFTPD SLC52A3 RAD9A FBXO27 ITM2C FOS COL8A1 TAAR9 CCL22 DOK4 UBE2E3 CCNG1 PARP11 TTLL12 ABCA3 SFTPB CHURC1 SEC61A1 ARHGAP31 ENKUR TNFSF8 LIG3 PLEKHA5 SLC26A11 ULK1 SLX4 ZC2HC1B ZNF283 ARFRP1 TMSB4Y OR51D1 MRLN SLC3A2 FBN3 KIF1C NRGN SLC12A4 SFTPA1 EMD ARF3 LCE2B ZFY BUB1 ZNF584 FAM47C XPOT OGDH GYS1 CFAP68 KCTD18 TRIML2 ATP2B1 MYL9 PLS3 TRIM14 BCL2L11 IL1RAP SATB1 NDRG1 ASTN2 RPS18 NAPRT AEBP1 LUM DPP4 FBXO24 KRIT1 POU5F2 CDK2AP1 ACTR8 MAP7D3 VCL EME2 FAM236C TSFM SLC25A4 NF2 MYO1G PDIA5 PSG9 CLCA1 HSFX1 NGF PCBD1 LPAR1 BCAP29 CDC25A STXBP1 TBR1 NIPAL1 DGKZ UBL4B MYO7A TXNDC5 REC8 C10orf95 ZGRF1 MMD RNF207 OPN1MW BPY2 OGT ZNF586 GPX3 COPG1 PDZK1IP1 DDX3Y GAGE10 EPHB3 RBL1 VDR EPHB2 PRSS50 GLS MCHR1 IDNK PTP4A1 DDX10 SUMO3 OR14C36 CTAGE1 MAP1LC3A TSPY1 UCK2 JUN NIPAL4 MAPK12 TMEM37 PLEKHG5 RPS15 COL3A1 DERL1 IFNGR2 GAGE1 SETSIP ACVR2B TMED5 SYP RPS20 LAPTM4B FBXO21 ESAM CAMK2A PKP4 DAP LCE2D HPN SFXN4 PABPN1L VSIG1 HP FUCA2 SLC46A1 DSP TMEM209 GPR174 ZIK1 TMEM263 PRC1 TAPT1 YIPF5 EPS15 HOMER3 OR52E6 ATP11A SFTPA2 TMEM196 CD1C CXCL12 EIPR1 PANO1 OGFR THBS4 RPS4Y1 TOX MPPED2 MAST4 BHMT2 ITGAM SSX2 FEZ2 TMEM243 TMEM64 FAM90A26 FBXO28 CUZD1 WSB2 FAM167B SAXO6 USP6 KIF1B KCNJ15 STEAP1 PTPRU LYST IFITM3 FHL2 OSGIN1 CCL3 C19orf53 PIK3CB TMEM59 DBI CEP135 NCOA2 NAPA CXorf51B PLGLB1 CCDC134 SPIN4 UHRF1 CYP27A1 SLC25A24 SPAG17 VSIG2 KIRREL2 OR5AR1 SLC30A9 ANKRD30A DYRK4 BAMBI HMGA1 CCNB1IP1 MACROD2 COG1 OR52I2 NRAS REG1A MTFR1 ERV3-1 GAD1 KDM5D MITD1 PRX ITGAV E2F8 MCM9 UBE3A LIG1 CLDN10 TSR3 HGD LHX6 CEP20 ABR HTRA1 PROX1 HLA-DQA2 NIPA2 NR2C1 TMT1B GPATCH4 SHPK RIMS3 MBIP RNASE4 CCN5 MECOM JCHAIN CPSF1 PTPDC1 NEURL1 KIAA1614 LPCAT1 STARD3NL RPL24 DENND6B MGRN1 CA2 RNF138 OR2L2 LTA4H AQP1 SOX3 MYZAP GPHN DERL3 LAMB1 ZXDB HYAL3 IFNB1 PXDN RIBC1 IFIT5 SEMA3A ARFGAP1 SMPDL3A KIAA0232 RNF175 FTHL17 SLC16A7 NDNF DOCK7 FAAP24 NCAPH2 ARFGEF1 MUC19 KIF23 OR6C74 UNC13D POU2F1

Column: 42003_2024_6568_MOESM8_ESM.xlsx-DEGs_LUAD_Tumor_R_vs_NR-DEGs_between_LUAD_Tumor_responder_vs_non-responder
Genes (545): DOCK7 ADAMTS7 KIF4A EPS15L1 RNASE4 CYSTM1 IFI44L ATF7 FAAH2 FNDC5 SPIN4 HMGA2 MCM4 HTRA1 DEXI ITGB3 FEZ2 ZXDB PYCARD NUP42 PDE4A HOMER3 ZHX2 PRMT2IP OGDH CPNE8 C1orf35 CARNMT1 PLAU AJM1 RPS29 FBXL4 SMC2 SPMAP2L CD300LG CTSE NODAL MYO7A PPP1R15A CEP128 EME2 ANXA3 MTFR1 LPCAT4 ATP11A RPL36AL BMPR1A IGSF11 PXDN SLC3A2 OPN1MW MARCHF11 PTPN13 MSRB1 SRGAP1 UBL4B RNF144A UBE3A CRCP ASGR2 SLC16A7 DYNC1LI1 CYP2S1 PDXP DPP4 ABLIM1 RAP2A BORA ACSM3 TMEM37 GRWD1 NOC2L REG1A DBP ARF3 ACVR2B CDKL2 C16orf89 MMP28 OR1F1 ARHGEF25 ADM2 PLEKHA5 DIAPH1 OSBPL6 MXRA8 PTAFR TAPT1 TTC32 CREBZF ANKRD30A MLYCD TOP3A NRP2 PURA KIF23 UNC13D P2RY6 GLS MBIP CYB5A PTPN14 CCN5 SLC22A31 PIP MKI67 FAM20A COL4A3 PDIA5 RAB9B PARP11 IDNK GPR21 PLK1 DGKI SFTPA2 SGSM1 MGRN1 TBCD PANO1 GTPBP6 CARMIL1 DOLPP1 PNRC1 RAB43 ATP13A2 TBC1D24 RHOBTB3 SCUBE1 NOL6 MYL9 HMGXB4 CYB561D1 BCL6 PLPPR2 ZNF500 HSF5 ZNF655 CABLES2 ITM2C HGD KBTBD7 SPATA46 PCOLCE2 RANGAP1 CYP26C1 PCP4L1 TMEM196 BCAP29 SFTPB IL22 REC8 SOX8 NEDD4 SLC60A1 PABPN1L PLEKHH2 SPAG17 FAM13A RPL35 PIK3CB P4HA1 C8orf76 OR52N4 CYB5R3 MRPL46 WDR24 TNFSF8 CDIP1 EHD1 ZC2HC1B DAP STXBP1 ABCC8 ORAI3 NCOA2 SLC31A1 DDO ARHGEF38 DECR2 TSGA10 GPHN RPF2 ESYT3 TLE4 IGIP FSTL1 KIAA0232 SUSD2 TCFL5 HLF NKD1 KNDC1 CEPT1 CDK4 CA2 CXCL2 IQGAP3 ST18 DST GNG11 PTP4A1 LAPTM4B PCP4 TPST2 ODAD3 SLC4A7 ABCA3 FBXO27 E2F8 EMC1 MMRN2 AQP1 GTF2IRD1 FAM181B CERK TMEM17 DPY19L1 STEAP1 TPD52 NDNF NF2 PPP2CB GAD1 PDZK1IP1 GGT5 SCHIP1 RIMS3 TAF9B MLEC RGS9BP DIPK2B BAMBI ARFGEF1 GALNT12 BHLHE40 EPHX2 PKIG STK17B SIX5 KHNYN SEMA3A RYBP MRPS28 CMTM3 CLDN10 USP45 NPHS1 OR52E8 YTHDF3 OR2A4 SLC7A2 ARX KCNT1 UBXN2B SLC52A3 KLK5 MAP1LC3A SLC71A2 PALM2AKAP2 DOK4 SERP1 HMGB3 FBP1 AK1 CFAP157 RNF10 UHRF1 NPAS2 STARD3NL HS2ST1 TM9SF4 SERPINA10 PAIP2 WWP1 LPAR1 MBTPS2 POLR2C SMYD1 MMP14 ITIH4 RFX3 USP15 SAR1B TMSB4Y VSIG2 NRGN OS9 ANKRD13B CYP39A1 SPMIP8 XRCC3 SLC1A5 C1QTNF9B UNC45A VSIG1 IPO4 WSB2 ZNF486 SLC25A37 ASPHD1 AGGF1 ATXN3 VCX3A ATP13A4 NIPAL4 RRP7A MECOM LPCAT1 THBS4 SMTN NCAPH2 ARFGAP1 NPAS3 NOP2 EHD2 TLR2 OASL MRC2 TMOD2 TMT1B MAPK8IP1 ARSF TGFB2 ADCY10 PHKA2 ITGAV KIF1C EMB MRPL19 PITPNM1 TMEM125 ZNF165 SP140 UCK2 SATB1 ELP3 TUBB1 UBE2S CFTR FGB CNR2 KIFC1 ESAM IFI44 CMTM7 RNF207 DENND6B KCNJ15 ARHGAP29 EFL1 HNF4A RAD51AP2 TRIM14 PRSS23 DIPK1B POLR1G NLRP3 CTDSP2 GPATCH4 RAPGEF5 AVIL STIP1 FAM167B ENKUR EPS8 CD248 CCDC134 PDE4B SHC2 MUC3A CHAC2 LAMB2 HOXD1 DENND2A OTOF TCTN1 CHURC1 OGFR RIMS2 PLCH2 USP29 CCNB1IP1 PPP1R1B NCSTN SHISA3 SENP8 ANKRD46 LOXL2 KCNS1 ZNF549 CCL20 MORN2 DUSP16 PRKACG FASN EIF3E USP17L7 GLA POPDC1 PVALB GSG1L2 SMPDL3A ZDHHC21 ARID4A HNF1B IRF2BPL CLEC14A G3BP2 PDP1 PCLAF BHMT2 CEP20 NABP1 CCDC185 STRA6 KLHL38 MYZAP KIAA1217 ANGPT4 COPG1 SLC39A10 XPOT MATN2 PHLDB2 IL3 CUZD1 UQCC5 UCKL1 RANGRF PUM3 ULK1 HMGA1 ASTN2 PTPRU EPHB2 MYO18A KCNMB4 S1PR1 RFLNB RPA2 CAMK2N1 SP2 OSGIN2 CDK6 F2R SSX2 ZFAND1 SLC25A23 PC RASSF4 ADSS2 RPL22L1 PRIM2 TRAM2 ZNF593 TFPI2 RAD9A TMEM243 BEST4 SMS ARFRP1 MAPK12 TMX1 ENPP3 DSP ATP2B1 ST3GAL5 MYO1G CHMP4C CEP135 PHF2 MCM8 LCN10 MCHR1 ST3GAL6 ZNF223 ZNF629 PCBD1 NFIX ZNF234 PRSS12 AURKA ERP27 LAMA5 HP GSTM3 BKGD TOX SFTPD LIG1 ZNF665 KLHL41 SMG6 FHOD3 ZNRD2 MRGBP AGPAT2 KIF5C YEATS2 ARHGAP31 OSR1 SCGB3A1 EPHA2 COL8A1 CDC25B CUEDC1 SERPINA1 TMEM201 PAG1 NDRG1 RNF223 NAPRT RASD1 ADGRG1 FHL2 SIAE GTF2H3 RAD1 KIF7 SFTPA1 PIWIL1 KCNN4 TTF1 CYP27A1 GAPVD1 TARP LARS1 PMAIP1 POU2F1 ENPEP PLOD2 ZBED4 TSPAN31 RPL12 RND3 MMD DIS3 DERL1 ZNF839 DOC2A ICAM4 DHX34 MSLN SLC26A11

Column: 42003_2024_6568_MOESM8_ESM.xlsx-DEGs_LUAD_Immune_R_vs_NR-DEGs_between_LUAD_Immune_responder_vs_non-responder
Genes (262): MXI1 CELF6 CCL3 FOXK2 REV1 LIG3 ARHGAP44 JCHAIN ZC3H11A CCR3 EIPR1 ATP9A NUDT6 TTC39C FBN3 WDR89 KIF1B ZNF280B BTBD19 KCNH5 ZNF736 DOK7 ESPN SMCO4 GPX8 EFHB CCN5 NRGN NANP MPPED2 SETDB1 PRMT3 TSR3 SLC46A1 MCF2 INAFM1 PNPLA8 USP13 MCM9 AQP12B OR6C74 PUDP NRK FAM90A26 SLX4 FOXL3 FAM180B DNAJC16 VCX ATR CAMK1G CLDND1 SH2D1A NIPAL1 COG1 AEBP1 RAB29 CFAP68 SLC35C1 C5AR1 MYH15 CTAGE1 MITD1 HSD3B1 KCNE2 UQCC1 ZFAND2A TSLIG1 HMGB4 LYST MANSC4 WNT2B HYKK NHLRC3 LUM ASB6 MACROD2 ZSWIM9 ABR NOAZFP GTF2F2 TRAPPC5 ANKRD54 TCEAL1 CDH15 MGAT3 PGC STRADB TNNI1 LAMB1 RARRES2 RBL1 RNF126 FTHL17 WDR70 USP5 GGA3 KIF6 USP27X DLEU7 OPN1MW3 PKP4 RFX8 SLC25A13 TTC16 IPO4 OR14C36 CCL22 LCE2B ACTR8 ARL13A FAM184B COL11A1 GPR174 SCT DDX3Y BPIFA2 OVCA2 TP73 F13A1 ESRRG CRCP ZNF558 MINAR2 POU5F2 NEUROD4 UBXN11 RTTN PIK3R5 CA14 TMEM18 THBS2 CPLANE1 OXA1L PROX1 TSPY1 HAPLN3 PELI2 CEP135 NKAIN2 PF4 POU4F3 RIBC1 ZNF273 VXN PSG9 OR4N4 SLC25A24 TBR1 TXNDC5 TRIML2 MARVELD2 ITM2C INTS14 WDR75 RGCC PIEZO2 COX17 PLD4 ZNF790 TMEM209 LPCAT1 PAWR ITGBL1 NDST3 TRIM48 KRIT1 FOXD3 ZFP30 OVGP1 PARG PALMD SETSIP PDIA5 HLA-DQA2 MPL FOS NXT2 FAM168B KIAA1614 USP1 GPD1L VCL DMAP1 NPLOC4 KIF23 OR5AR1 SELENOK UBXN2B DNAJB14 KIF20A CDC14C TSPAN17 FAM47C KCNAB3 CDX1 SLC12A8 HES4 B4GALNT1 CEBPZOS PRX BPY2 ZGRF1 PTGER4 OR51D1 GLS2 ACSM4 GYS1 IL1A SHB OR5K4 MRTFB ADCY9 ZNF710 PMF1 DUSP28 OTUD6A SLC6A3 OR52E6 GAGE1 PRCC FBXO48 OR4K15 CCNG1 RAP1GAP SHROOM2 FRRS1 MATN2 MAD1L1 EDDM3A DYRK4 FBXO24 KBTBD3 RNF8 SLC27A3 ZNF283 AKIRIN1 TEX28 ZIK1 ZFX DDX10 ARMCX4 NDFIP2 SULT6B1 GAGE10 NUP153 TMT1B SRPRA EARS2 ZIM3 PNMA6A B3GNT2 SNX31 NCAPG2 SLC30A9 JUN SLC46A3 TAAR9 ASTN2 FBXO28 SAXO6 EGR1
